Paper: PMC8295330 (part 1 of 4)
Gene lists read by software from the paper's tables and supplementary files (Rummagene). Names were converted to human gene symbols, whatever the organism studied; row order is not kept.

Column: 41419_2021_4013_MOESM4_ESM.xlsx-RI-Unnamed_1
Caption: expressed genes (DEGs). A total of 1922 DEGs were identified (Fig. 6E and Table **S3**)  Table S3
Genes (2264): A1BG, AAAS, AACS, AAMP, ABCA2, ABCA7, ABCB6, ABCB8, ABCC10, ABCC3, ABCC5, ABCD4, ABCF3, ABCG1, ABHD11, ABHD14A-ACY1, ABHD14B, ABHD16A, ABHD17A, ABL2, ABTB1, ACAA1, ACAD11, ACAD8, ACAD9, ACADVL, ACBD4, ACCS, ACD, ACP2, ACP6, ACTB, ACTG1, ACTMAP, ACTR10, ACTR1B, ACTR3, ACVR2B, ACY1, ADA, ADAM17, ADAM8, ADAMTS1, ADAMTS10, ADAR, ADARB1, ADCK5, ADCY3, ADCY6, ADD1, ADGRB2, ADGRD1, ADGRE2, ADGRE5, ADM, AFTPH, AGER, AHCY, AIMP1, AK2, AKAP1, AKAP8L, AKIP1, AKNA, AKR1B1, AKR1C1, AKT1, AKT2, ALAD, ALDH16A1, ALDH3A1, ALDH3A2, ALDH3B1, ALG10, ALG9, ALKBH2, ALKBH6, ALS2CL, AMBRA1, AMD1, AMDHD2, AMT, AMZ2, ANAPC4, ANAPC5, ANKHD1-EIF4EBP3, ANKLE1, ANKRD11, ANKRD13B, ANKRD13D, ANKRD28, ANKRD54, ANKS3, ANKZF1, ANO7, ANO9, ANXA4, ANXA5, ANXA6, AP1G1, AP1G2, AP3B2, AP3D1, AP5Z1, APBA3, APBB3, APEH, APEX1, APTX, AQP3, AQR, ARAF, ARAP1, ARAP3, ARF1, ARF5, ARFGAP1, ARFRP1, ARGLU1, ARHGAP21, ARHGAP23, ARHGAP26, ARHGAP27, ARHGAP33, ARHGAP35, ARHGAP4, ARHGAP45, ARHGDIA, ARHGEF1, ARHGEF16, ARHGEF18, ARHGEF39, ARHGEF4, ARHGEF40, ARID1A, ARID5A, ARL16, ARL2, ARL6IP4, ARL8A, ARMC10, ARMC5, ARMH1, ARPC3, ARRDC1, ARRDC2, ARSA, ARSJ, ASAH1, ASB13, ASCC2, ASIC3, ASL, ASPG, ASPSCR1, ASXL1, ATAD3A, ATAD3B, ATAT1, ATF3, ATF4, ATG13, ATG16L1, ATG16L2, ATG3, ATG4B, ATG4D, ATG9A, ATOSB, ATP13A1, ATP13A2, ATP5F1D, ATP5MC1, ATP6AP2, ATP6V0B, ATPAF2, ATR, ATRIP, ATRX, ATXN2L, ATXN7L2, AUP1, AXIN1, B2M, B4GALNT1, B4GALNT4, B4GALT3, B9D1, BAIAP3, BAP1, BAX, BAZ2A, BBS1, BBS2, BCAM, BCKDHA, BCKDK, BCL2L11, BCL3, BCLAF1, BCS1L, BDH2, BDNF, BECN1, BEST1, BHLHE40, BICD2, BIRC3, BIRC5, BLTP2, BLVRB, BMAL1, BMI1, BOLA3, BPHL, BRAF, BRAT1, BRD2, BRD9, BRF1, BRIX1, BRMS1, BRPF1, BSDC1, BTBD3, BTF3, BTN3A1, BTN3A2, BTN3A3, BUD23, C14orf93, C19orf33, C1D, C1QTNF12, C1R, C1orf159, C1orf174, C1orf35, C21orf58, C2CD2L, C6orf136, C8G, C8orf33, C8orf58, C9orf72, CACNB3, CACTIN, CAD, CALCOCO1, CALM3, CAMK1, CAMKK1, CANT1, CAPG, CAPN1, CAPN10, CAPN12, CAPN2, CAPRIN2, CARD14, CARD19, CARD8, CARD9, CARM1, CARS1, CARS2, CASC3, CASKIN2, CASP1, CASP2, CASP4, CATSPER2, CBARP, CBLB, CC2D1B, CCAR2, CCDC125, CCDC14, CCDC157, CCDC159, CCDC180, CCDC24, CCDC28B, CCDC57, CCDC78, CCDC82, CCDC88A, CCDC88B, CCDC90B, CCDC9B, CCHCR1, CCNDBP1, CCNK, CCNL2, CCNP, CCS, CCT8, CD151, CD22, CD276, CD46, CD55, CD82, CD9, CDC23, CDC37, CDC40, CDC42SE1, CDCA2, CDCA3, CDCA5, CDCA7, CDIN1, CDIPT, CDK10, CDK11A, CDK16, CDK18, CDK2, CDK20, CDK4, CDK5RAP3, CEACAM19, CELSR2, CELSR3, CENATAC, CENPT, CENPV, CENPX, CEP131, CEP164, CEP170, CEP192, CEP350, CEP95, CERS2, CERS4, CERT1, CETN2, CFAP119, CFAP20, CFAP298, CFAP410, CFAP70, CFB, CHCHD5, CHCHD7, CHD1L, CHD4, CHD6, CHD8, CHID1, CHKB, CHMP2A, CHTF18, CHTOP, CIAO1, CIAO3, CIRBP, CIZ1, CKB, CLCN2, CLCN3, CLCN7, CLEC16A, CLIC3, CLK1, CLK3, CLK4, CLN3, CLPP, CLPTM1L, CLTCL1, CLU, CLUH, CNBP, CNKSR1, CNOT3, CNPPD1, CNST, CNTROB, COASY, COG2, COG4, COL1A1, COL4A1, COL7A1, COL9A3, COMMD3, COMMD4, COMMD7, COMTD1, COP1, COPA, COPG1, COPS3, COPS5, COPS6, COQ10A, COQ6, COQ8A, COQ8B, COX4I1, COX7C, CPAMD8, CPLANE1, CPNE1, CPNE2, CPNE3, CPSF1, CPSF7, CPT1B, CRACR2B, CRB3, CREB3, CREB3L4, CREBRF, CREBZF, CRELD1, CRIP1, CRIP2, CROCC, CRTC2, CSF1, CSK, CSNK1D, CSNK1G2, CSNK2A1, CSRP1, CSTPP1, CTC1, CTCF, CTDNEP1, CTNNB1, CTPS1, CTSA, CTSF, CTU2, CUEDC1, CUL9, CUTA, CWC15, CXCL2, CXCL3, CXXC1, CXorf38, CYB5A, CYB5D1, CYB5R1, CYB5R5, CYBA, CYP1A1, CYP27B1, CYP3A5, CYP51A1, CYTH2, DALRD3, DAP3, DAPK1, DARS2, DAXX, DBN1, DBNL, DCAF11, DCAF13, DCAF15, DCTN1, DCTN2, DCXR, DDB2, DDIT3, DDR1, DDX11, DDX17, DDX19A, DDX23, DDX24, DDX27, DDX39A, DDX39B, DDX3X, DDX41, DDX46, DDX47, DDX5, DDX51, DDX52, DDX55, DDX56, DECR2, DEDD, DEF8, DENND2B, DENND4B, DENND4C, DENND5A, DENND6B, DERL2, DERL3, DET1, DFFB, DGAT1, DGCR2, DGCR8, DGKA, DGKZ, DHPS, DHRS1, DHRS12, DHRS2, DHRS4L2, DHX37, DHX38, DHX57, DHX8, DIABLO, DKC1, DLG1, DLG3, DLG4, DMAC2, DMAP1, DMKN, DMTN, DNAH1, DNAJA3, DNAJB12, DNAJB2, DNAJC11, DNAJC2, DNAJC4, DNASE1, DNHD1, DNM1, DNMT1, DOCK6, DOCK9, DPAGT1, DPF1, DPH1, DPH7, DPM2, DPP3, DPP7, DPP9, DPY19L3, DRAP1, DRC3, DRC4, DRG2, DSN1, DTX3, DUS1L, DUS3L, DUSP28, DVL1, DVL2, DVL3, DXO, DYNC1H1, DYNC1I2, DYNC1LI1, DYNC2H1, DYNLL1, DYRK1B, E2F4, E4F1, ECH1, ECHDC2, ECI2, ECM1, ECSIT, EDC4, EED, EEF1A1, EEF1D, EEF2KMT, EEIG1, EFCAB12, EFCAB7, EFEMP2, EFHC1, EFNA1, EFTUD2, EGFL8, EGLN2, EHMT1, EHMT2, EIF1, EIF2A, EIF2B4, EIF2B5, EIF3B, EIF3D, EIF3G, EIF3M, EIF4A1, EIF4A2, EIF4G1, EIF4G2, EIF5, EIF5A, EIF6, ELAC2, ELF3, ELMO2, ELMOD3, ELOB, ELOVL1, ELP5, EMD, EME2, EMG1, EML2, EML3, EML6, ENDOV, ENO2, ENOSF1, EOGT, EPC1, EPCAM, EPN2, EPOR, EPS8L1, EPS8L2, ERBB2, ERBB3, ERCC2, ERCC3, ERLIN1, ERLIN2, ESPL1, ESRP2, ESYT1, ESYT3, ETHE1, ETV1, ETV4, EWSR1, EXOC3, EXOC3L4, EXOC7, EXOSC10, EXOSC2, EXOSC8, EXOSC9, EZH2, F11R, F12, FAAH, FADS3, FAF2, FAH, FAHD2A, FAHD2B, FAM133B, FAM135A, FAM219B, FAM234B, FAM241B, FAM3A, FAM50A, FAM76B, FAM86B1, FAN1, FANCA, FANCI, FARSA, FASTK, FASTKD3, FASTKD4, FBF1, FBL, FBRSL1, FBXL6, FBXL8, FBXO8, FBXO9, FBXW10B, FBXW5, FCHSD1, FCSK, FDX2, FDXR, FGFR1, FHIP2B, FIBP, FKBP2, FKRP, FLAD1, FLII, FLNB, FLOT1, FMNL1, FN1, FNBP1L, FOXP3, FRMD5, FSAF1, FSCN2, FSTL3, FTH1, FTSJ1, FTSJ3, FUS, FXR1, FXYD3, FXYD5, FZD6, FZR1, G6PC3, GABARAPL1, GADD45B, GAK, GALE, GALT, GAPDH, GBA1, GBP3, GCA, GCDH, GCGR, GDI1, GDI2, GDPD3, GET1, GET4, GFUS, GGA2, GGA3, GGH, GGNBP2, GGT1, GIGYF1, GINS4, GIT1, GLG1, GLS2, GLYCTK, GLYR1, GMIP, GMPPA, GMPPB, GMPR2, GNAS, GNB2, GNL3, GNPTG, GOLGA2, GON4L, GORASP1, GPAA1, GPAT3, GPAT4, GPATCH2L, GPATCH4, GPC1, GPD2, GPS1, GPS2, GPT, GRB7, GRINA, GRIP2, GRK2, GRN, GRSF1, GSDMB, GSDMD, GSS, GSTK1, GSTP1, GSTZ1, GTF2F1, GTF2H2, GTF2H2C, GTF2H4, GTF3C1, GTF3C2, GTPBP2, GTPBP3, GTPBP4, GUK1, H2AZ1, H3-3B, HACL2, HADH, HADHA, HAGHL, HARS1, HARS2, HAUS5, HAUS7, HAX1, HCFC1R1, HCN3, HDAC1, HDAC10, HDAC3, HDAC6, HDAC7, HDAC8, HDGF, HDLBP, HECTD3, HELLS, HELZ2, HEMK1, HEMK2, HERC5, HERPUD2, HEXA, HEXD, HFE, HGS, HIP1R, HIRIP3, HK1, HLA-A, HLA-B, HLA-C, HLA-DMA, HLA-F, HMBS, HMG20B, HMGA1, HMGN1, HMGN2, HMGXB3, HNF1A, HNRNPA1, HNRNPC, HNRNPH1, HNRNPH3, HNRNPL, HNRNPLL, HNRNPM, HNRNPU, HNRNPUL1, HOOK2, HPD, HPS4, HRAS, HSD11B1L, HSD17B4, HSDL1, HSF1, HSF4, HSP90B1, HSPA9, HSPE1, HSPG2, HSPH1, HTRA2, HTT, HYOU1, IBTK, ICAM3, IDH3A, IDH3B, IDI1, IFI16, IFI30, IFRD2, IFT122, IFT140, IFT172, IFT22, IFT27, IFT43, IFT80, IFT88, IGF2R, IGFN1, IKBKB, IL11RA, IL17RB, IL17RC, IL1B, IL2RG, IL31RA, IL32, IL6, ILF2, ILF3, ILK, IMP4, IMPDH2, ING4, INO80E, INPP5J, INPPL1, INTS11, INTS3, INTS6, INTS8, INVS, IPO4, IQCC, IQCK, IQGAP3, IRAK1, IRF3, IRF7, IRF9, ISCU, ISYNA1, ITFG2, ITGA3, ITGA5, ITGB1BP1, ITGB4, ITPRID2, ITSN2, IZUMO4, JAG1, JAK1, JMJD7-PLA2G4B, JMJD8, JTB, KANK1, KANSL2, KAT6B, KAT8, KATNB1, KAZN, KCNAB2, KCNN4, KCP, KDM2B, KDM3A, KDM3B, KDM5B, KDM5C, KHDC4, KIAA1217, KIAA1671, KIF22, KIFC2, KIZ, KLC2, KLF4, KLHDC2, KLHDC4, KLHDC9, KLHL21, KLHL35, KMT2D, KMT5C, KRI1, KRIT1, KRT15, KRT17, KRT18, KRT8, KRT80, KRTCAP2, KTN1, L3MBTL1, L3MBTL2, LAMA1, LAMB2, LAMP1, LARP1B, LARP4B, LAT, LCN10, LCN2, LDHD, LDLRAP1, LEMD2, LEMD3, LFNG, LGALS1, LGALS9, LIG3, LIMD2, LIME1, LIMS2, LIN37, LLGL1, LLGL2, LMF2, LMLN, LMNA, LMNTD2, LMTK1, LOC102724159, LONP1, LPCAT4, LRCH4, LRP1, LRP8, LRRC41, LRRC46, LRRC51, LRRC57, LSM7, LSR, LSS, LTA4H, LTBR, LTC4S, LUC7L, LYPD3, LYPLA2, LZTFL1, LZTR1, MACF1, MAD2L2, MAEA, MAF1, MAGED2, MAGIX, MAGOHB, MAMDC4, MAN2A2, MAN2B1, MAN2C1, MANBA, MANSC1, MAP1LC3A, MAP2K2, MAP2K7, MAP3K1, MAP3K12, MAP3K14, MAP3K6, MAP3K7, MAP4K2, MAP7D1, MAPK12, MAPK15, MAPK7, MAPK8IP3, MAPKBP1, MARCHF6, MARF1, MARS1, MAT2A, MAT2B, MATR3, MAU2, MBD1, MBD6, MBNL2, MBP, MCAM, MCM10, MCM3AP, MCM7, MCM9, MCOLN1, MCRIP1, MCRIP2, MCRS1, MECOM, MECR, MED1, MED12, MED13L, MED15, MED16, MED17, MED23, MED25, MED8, MEGF6, MEN1, METTL17, METTL23, METTL25B, METTL2B, METTL3, METTL4, METTL5, MFF, MFN1, MFSD2A, MFSD8, MGAT4B, MIB2, MICAL1, MICALL2, MICU2, MIF4GD, MIIP, MINK1, MITD1, MKNK2, MKRN1, MLF2, MLKL, MLST8, MLX, MLXIP, MLXIPL, MMAB, MMP11, MMS19, MMS22L, MOB2, MOCS2, MOGS, MOK, MORF4L1, MOSPD3, MOV10, MPDU1, MPHOSPH8, MPPE1, MPV17, MRNIP, MROH1, MROH6, MRPL2, MRPL20, MRPL23, MRPL28, MRPL4, MRPL49, MRPL52, MRPL55, MRPS18A, MRPS22, MRPS24, MRRF, MSH5, MSL1, MSL3, MSLN, MSRB1, MST1, MSTO1, MT1E, MT2A, MTA1, MTA2, MTCH1, MTF2, MTG1, MTHFD1, MTHFR, MTMR11, MTO1, MTUS1, MTX1, MUS81, MUTYH, MVD, MX1, MXD3, MXRA8, MYBBP1A, MYD88, MYEOV, MYH11, MYH7B, MYL6, MYL6B, MYO15B, MYO18A, MYO1G, MYO7B, MYO9B, MYRF, MZF1, NAA10, NAA25, NAA40, NAALADL1, NABP2, NACA, NADSYN1, NAGK, NAGPA, NAPA, NAPEPLD, NAPRT, NARF, NARS1, NAT9, NBEAL2, NBPF14, NBPF26, NBPF9, NCAPD2, NCAPG2, NCAPH2, NCK1, NCKIPSD, NCOR2, NDEL1, NDRG4, NDUFA10, NDUFAF7, NDUFB10, NDUFS2, NDUFS3, NDUFS7, NDUFV1, NECAB3, NECAP1, NECAP2, NEDD1, NEIL2, NEK8, NEK9, NELFCD, NELFE, NEURL4, NF1, NF2, NFE2L1, NFKB2, NFKBIA, NFKBID, NFKBIZ, NGDN, NGLY1, NICN1, NID2, NIF3L1, NIP7, NISCH, NIT1, NIT2, NKIRAS2, NKTR, NLK, NLRC5, NME3, NME4, NMRAL1, NNT, NOC3L, NOL11, NOL3, NOL6, NOL8, NOMO1, NONO, NOP16, NOP2, NOP53, NOP56, NOSIP, NOTUM, NPAS2, NPC1, NPEPPS, NPHP1, NPHP3, NPHP4, NPIPA1, NPIPB4, NPR2, NPRL2, NR1H2, NR1H3, NR2C1, NR2C2, NR2C2AP, NR4A2, NRBP2, NSD1, NSMAF, NSMCE1, NSMF, NSUN5, NT5C, NT5C3B, NT5DC2, NUBP2, NUCB1, NUCLEOLIN, NUDT17, NUDT22, NUDT5, NUDT6, NUDT8, NUMA1, NUP160, NUP35, NUP54, NUP62, NUP85, NUP88, NXF1, OAZ1, OBSCN, OBSL1, OCEL1, OCIAD2, OGFOD2, OGG1, OGT, OPLAH, ORC2, ORMDL1, OS9, OSBPL2, OSBPL7, OSGEPL1, OST4, OTUB1, OTUD5, OXA1L, OXSM, P2RX4, P2RX6, P3H1, P4HA2, P4HTM, PA2G4, PABIR3, PABPC1, PABPC4, PACS2, PADI1, PAF1, PAN2, PAPOLG, PAQR6, PARN, PARP1, PARP10, PARP9, PAWR, PAX6, PAXX, PBXIP1, PCBP2, PCBP4, PCCB, PCK2, PCNX2, PCSK4, PCSK7, PCYT1A, PCYT2, PDCD2L, PDCD6, PDE4A, PDE4C, PDE4DIP, PDHB, PDPR, PDXDC1, PDZD11, PDZD7, PEAR1, PELP1, PER1, PEX1, PFAS, PFDN5, PFKL, PFKM, PGAP1, PGAP2, PGAP3, PGGHG, PHAF1, PHB2, PHC1, PHF1, PHF12, PHF19, PHGDH, PHIP, PHKG2, PHLDB1, PHPT1, PI4KA, PIAS3, PICK1, PIDD1, PIGA, PIGH, PIGO, PIGQ, PIGS, PIGT, PIH1D1, PIK3C2B, PILRB, PIN1, PINK1, PIP4K2C, PIP4P1, PIP5KL1, PISD, PITPNM1, PITRM1, PKD1, PKD2, PKN1, PKP3, PLA2G4B, PLAGL1, PLCB2, PLD2, PLD3, PLEKHA1, PLEKHG3, PLEKHG4, PLEKHJ1, PLEKHM2, PLEKHN1, PLK2, PLK3, PLOD3, PLPBP, PLPP5, PLSCR1, PLSCR3, PLXNB1, PLXNB2, PLXNB3, PMEL, PML, PMM1, PMPCA, PNCK, PNISR, PNKP, PNP, PNPLA2, PNPLA6, PNPLA7, PNPO, PNPT1, PODXL, POFUT2, POGLUT2, POGZ, POLD1, POLE3, POLG, POLK, POLL, POLM, POLR1C, POLR2E, POLR2G, POLR2I, POLR3C, POLRMT, POMGNT1, POMT1, POMT2, POP5, POR, PORCN, POU5F1, PPFIBP2, PPIA, PPIE, PPIL2, PPM1F, PPM1M, PPME1, PPOX, PPP1CA, PPP1R12C, PPP1R16A, PPP1R35, PPP1R8, PPP2R1B, PPP2R2A, PPP2R2B, PPP2R2D, PPP2R3B, PPP4C, PPP5C, PPT1, PQBP1, PRAME, PRC1, PRDM5, PREB, PREX1, PRICKLE3, PRICKLE4, PRIM1, PRKAG1, PRKAG2, PRKCSH, PRMT2, PRMT5, PRODH, PROSER3, PRP4K, PRPF31, PRPF39, PRPF40B, PRR11, PRR14, PRR5, PRRC2A, PRRT3, PRX, PSD4, PSMA1, PSMA4, PSMB10, PSMB4, PSMB8, PSMB9, PSMC1, PSMC3IP, PSMC4, PSMC5, PSMD10, PSMD11, PSMD12, PSMD13, PSMD2, PSMD4, PSMD8, PSME1, PSME2, PSRC1, PTBP1, PTCD3, PTCH1, PTDSS2, PTGES2, PTGR2, PTGS2, PTMA, PTPN18, PTPN21, PTPRF, PTPRM, PTPRS, PTTG1, PWP2, PWWP3A, PXDN, PYCR1, PYCR2, QARS1, QKI, QRICH1, QTRT1, R3HCC1, RAB11FIP1, RAB24, RAB26, RAB34, RAB3IP, RAB4B, RABEPK, RABGGTA, RABGGTB, RABL6, RACK1, RAD17, RAD23A, RAD50, RAD51D, RAD52, RAD54L2, RAD9A, RALGAPA1, RALGDS, RAN, RANBP1, RANBP3, RANGRF, RAP1GAP, RAPGEF3, RASSF7, RAVER1, RBBP7, RBCK1, RBM25, RBM3, RBM33, RBM39, RBM41, RBM45, RBM5, RBM6, RBM8A, RBMX, RC3H2, RCCD1, REC8, RELA, RELB, RELL2, RELT, RENBP, REPS1, RETREG2, REV1, REX1BD, RFC5, RFNG, RGL2, RGL3, RGP1, RGS11, RGS12, RGS2, RHBDF1, RHBDF2, RHOC, RHOT2, RHPN1, RINL, RIOK1, RIOK3, RIPOR1, RLIG1, RMC1, RMND5B, RMP64, RNASEH2A, RNASEH2B, RNASEH2C, RNASEK, RND1, RNF123, RNF126, RNF167, RNF207, RNF213, RNF214, RNF215, RNF220, RNF40, RNF44, RNH1, RNPC3, RNPEPL1, ROMO1, RPAIN, RPAP1, RPGR, RPL10, RPL10A, RPL11, RPL13, RPL13A, RPL14, RPL17, RPL18, RPL18A, RPL19, RPL23, RPL28, RPL3, RPL30, RPL31, RPL37A, RPL38, RPL4, RPL6, RPL7A, RPL8, RPL9, RPLP0, RPLP1, RPP21, RPP30, RPRD1A, RPS10, RPS11, RPS13, RPS15, RPS15A, RPS16, RPS17, RPS18, RPS2, RPS20, RPS24, RPS26, RPS27, RPS27A, RPS27L, RPS28, RPS3, RPS4X, RPS6KB1, RPS6KB2, RPS6KL1, RPS7, RPS9, RPSA, RRAS, RREB1, RRM2, RRP12, RRP8, RSKR, RSRC2, RSRP1, RTF2, RTTN, RUFY1, RUSC1, RUVBL2, RWDD2B, S100A13, SAFB, SAMD4A, SAMD8, SAMD9L, SAMHD1, SAP30BP, SARM1, SART1, SASS6, SAT2, SBF1, SBNO2, SCAMP2, SCARB1, SCARB2, SCARF1, SCART1, SCHIP1, SCNN1D, SCRIB, SCRN2, SCYL1, SDC3, SEC13, SEC14L1, SEC14L2, SEC23A, SEC23B, SEC24C, SEC31B, SELENBP1, SELENOM, SELENOP, SELENOS, SEMA3B, SEMA4B, SEPTIN3, SEPTIN4, SEPTIN5, SEPTIN7, SERAC1, SETD4, SETD5, SETD6, SETDB1, SETMAR, SF1, SF3A2, SF3B1, SFI1, SFT2D1, SGCE, SGK1, SGSM2, SGSM3, SH2D3A, SH2D6, SH3BP2, SH3TC1, SH3TC2, SHFL, SHISA5, SHKBP1, SHMT2, SHPRH, SIDT2, SIGMAR1, SIPA1, SIRT2, SIRT6, SIRT7, SKIC2, SKIC3, SKIL, SLAIN2, SLC10A3, SLC11A1, SLC12A4, SLC16A3, SLC17A9, SLC20A1, SLC22A5, SLC25A1, SLC25A11, SLC25A3, SLC25A37, SLC25A39, SLC25A45, SLC26A6, SLC27A1, SLC29A1, SLC2A11, SLC2A3, SLC2A4RG, SLC2A6, SLC33A1, SLC33A2, SLC35A5, SLC35B1, SLC35H1, SLC37A4, SLC38A7, SLC39A9, SLC3A2, SLC41A3, SLC44A2, SLC47A1, SLC48A1, SLC4A11, SLC4A2, SLC50A1, SLC52A2, SLC5A6, SLC66A1, SLC6A8, SLC6A9, SLC75A1, SLC7A6, SLC7A6OS, SLC9A5, SLC9A6, SLU7, SLX4, SMARCB1, SMARCC2, SMARCD3, SMARCE1, SMIM15, SMOX, SMPD4, SMTN, SMYD2, SNAP23, SNRNP25, SNRPA1, SNRPE, SNX15, SNX17, SNX21, SNX27, SOCS2, SORBS3, SPACA6, SPAG4, SPAG5, SPAG7, SPATA20, SPATA7, SPECC1L, SPEG, SPG7, SPHK1, SPIN3, SPINT2, SPNS2, SPRYD3, SPSB3, SPTAN1, SRA1, SREBF1, SREK1, SRP14, SRRM1, SRRM2, SRSF1, SRSF4, SRSF5, SRSF7, SSB, SSBP4, SSH3, SSR2, SSR4, SSRP1, SSX2IP, ST3GAL1, ST7L, STAB1, STARD3, STARD3NL, STARD9, STAT2, STAT5B, STAT6, STIL, STING1, STK11, STK16, STK40, STMN1, STOML2, STRA6, STRADA, STRN4, STUB1, STX10, STX16, STX18, STX4, STXBP2, SUGP2, SULF2, SUN1, SUN2, SUOX, SUPT6H, SUPT7L, SUSD2, SYMPK, SYNE1, SYNE2, SYNM, SYVN1, SZT2, TAB3, TACO1, TAF15, TAF1C, TAF1D, TAF6, TAF9B, TAFAZZIN, TAMM41, TANC1, TAP1, TAPBPL, TARDBP, TASOR2, TATDN1, TBC1D10A, TBC1D20, TBC1D25, TBCA, TBCE, TBK1, TBL3, TCAIM, TCEA2, TCEAL4, TCF25, TCF3, TCIRG1, TCOF1, TDRKH, TECR, TEDC2, TEFM, TEPSIN, TERF2, TFAP2A, TFAP4, TFR2, TGFB1I1, TGFBI, TGOLN2, THADA, THAP7, THOC1, THOC6, THOP1, THUMPD1, TIAL1, TIMCC, TIMELESS, TIMM10B, TIMM17B, TIMM21, TINAGL1, TINF2, TJAP1, TJP2, TKFC, TLE2, TLN2, TM4SF1, TM7SF2, TMC6, TMED9, TMEM106A, TMEM107, TMEM116, TMEM120A, TMEM138, TMEM141, TMEM147, TMEM150A, TMEM161A, TMEM175, TMEM184A, TMEM205, TMEM208, TMEM214, TMEM218, TMEM222, TMEM234, TMEM25, TMEM250, TMEM259, TMEM33, TMEM41B, TMEM52, TMEM79, TMEM80, TMEM8B, TMEM91, TMEM94, TMSB4X, TMTC4, TMUB2, TMX2, TNFAIP2, TNFRSF10B, TNFRSF14, TNK1, TNRC6A, TNS2, TNS3, TOGARAM2, TONSL, TOP3B, TOX4, TP53, TPCN1, TPM1, TPM2, TPM3, TPM4, TPP1, TPP2, TPR, TPT1, TRA2A, TRABD, TRAF4, TRAPPC2L, TRAPPC4, TRAPPC6B, TRIM16, TRIM21, TRIM27, TRIM28, TRIM33, TRIM41, TRIM45, TRIM66, TRIP10, TRIP6, TRMT1, TRMT112, TRMT13, TRMT2B, TRMT6, TRMU, TRNAU1AP, TROAP, TRPM4, TRPM7, TRPT1, TRPV1, TSC1, TSC2, TSEN2, TSEN54, TSLIG2, TSLIG3C, TSNAXIP1, TSPAN1, TSPAN17, TSPAN31, TSPAN4, TSPYL2, TTC12, TTC14, TTC19, TTC23, TTC3, TTC31, TTC5, TTC8, TTLL3, TUBA1A, TUBA1B, TUBA4A, TUBB6, TUBGCP4, TUBGCP6, TXNDC12, TXNRD2, TYMP, U2AF1L4, UAP1L1, UBA5, UBA52, UBC, UBE2D3, UBE2Q1, UBE2T, UBE2V1, UBE3A, UBL5, UBQLN1, UBR1, UBXN1, UBXN11, UBXN4, UBXN6, UCK1, UCKL1, UGP2, UHMK1, ULK2, ULK3, UNC119, UNC13D, UNC45A, UNC50, UNC93B1, UPF1, UQCRC1, UQCRQ, URM1, UROD, USB1, USE1, USF2, USP11, USP14, USP15, USP16, USP2, USP20, USP34, USP39, USP42, USP5, UVSSA, VAMP1, VARS1, VARS2, VASH2, VCP, VDAC2, VEPH1, VIM, VMA12, VPS13B, VPS13D, VPS16, VPS26C, VPS28, VPS37A, VPS51, VPS52, VWA5A, VWA7, WAC, WBP1, WDR11, WDR12, WDR13, WDR19, WDR24, WDR45, WDR46, WDR48, WDR55, WDR6, WDR73, WDR74, WDR81, WDR83, WDR90, WDTC1, WHR1, WNT10B, WRAP53, WWP2, XAB2, XPNPEP1, XPO1, XPOT, XRCC1, YBX2, YBX3, YDJC, YIF1A, YIF1B, YIPF3, YJU2B, YPEL4, YWHAB, ZBED11, ZBTB17, ZBTB21, ZBTB35, ZC3H11A, ZC3H14, ZC3H18, ZCCHC8, ZDHHC12, ZDHHC13, ZDHHC4, ZDHHC5, ZFAND1, ZFAND2B, ZFC3H1, ZFP69B, ZFPL1, ZFYVE19, ZFYVE26, ZG16B, ZGPAT, ZKSCAN1, ZMIZ2, ZMYM2, ZMYM3, ZMYM5, ZNF10, ZNF12, ZNF160, ZNF181, ZNF226, ZNF232, ZNF248, ZNF264, ZNF266, ZNF276, ZNF3, ZNF300, ZNF311, ZNF317, ZNF333, ZNF34, ZNF383, ZNF419, ZNF438, ZNF446, ZNF517, ZNF593, ZNF598, ZNF653, ZNF655, ZNF692, ZNF7, ZNF714, ZNF76, ZNF789, ZNHIT6, ZSCAN25, ZSWIM7, ZSWIM8, ZWINT, ZYX, ZZZ3
